Paper: PMC7982650 (part 9 of 45)
Source: Rummagene, which extracts columns of genes from supplementary tables. Genes are given as human symbols even where the study used another organism, and not in the table's order.

Column: Data_Sheet_2.xlsx-Table_S5-Unnamed_1
Caption: (Ishigaki et al., 2020). The details of the two GWAS data are provided in **Supplementary Table 1**  Click here for additional data file
Genes (1702): A2M, A4GALT, ABCG1, ABCG2, ABHD17A, ABI2, ABI3, ABL2, ABLIM1, ABR, ACE, ACKR1, ACKR3, ACSF2, ACTG1, ACTN4, ACVRL1, ADAM10, ADAM15, ADAM17, ADAMTS1, ADAMTS4, ADAMTS5, ADAMTS7, ADAMTS9, ADAMTSL1, ADARB1, ADCY4, ADD1, ADD3, ADGRA2, ADGRF5, ADGRG1, ADGRL2, ADGRL4, ADM, ADM5, ADRA2C, AEBP1, AFAP1, AFAP1L1, AFAP1L2, AGPAT4, AGRN, AHNAK, AIF1L, AKAP12, AKR1B1, AKT3, ALPL, AMIGO2, AMOTL1, ANAPC13, ANGPT2, ANGPTL2, ANK1, ANKRD11, ANKRD28, ANKRD36, ANO2, ANP32A, ANXA1, ANXA2, ANXA2R, ANXA3, AOC3, AP1S1, AP2B1, AP3M2, APBB1, APBB2, APH1A, APLNR, APLP2, APOL1, APOL3, APOL4, APOLD1, APP, AQP1, ARAP3, ARC, ARFGEF1, ARGLU1, ARHGAP18, ARHGAP20, ARHGAP26, ARHGAP27, ARHGAP29, ARHGAP31, ARHGDIB, ARHGEF10, ARHGEF15, ARHGEF17, ARHGEF3, ARHGEF7, ARID5A, ARID5B, ARL13B, ARL15, ARL2, ARL4A, ARL6IP4, ARMH4, ARPC1A, ARRDC3, ASAP1, ASAP2, ATF6, ATN1, ATP10D, ATP13A3, ATP1A1, ATP1B3, ATP2A3, ATP2B4, ATP8A1, ATP8B1, B2M, B3GNT5, BAALC, BABAM1, BAG3, BAZ2B, BCAM, BCAP29, BCAR1, BCL6B, BDKRB2, BHLHE40, BICD1, BLMH, BMERB1, BMP4, BMPR2, BNIP2, BOC, BOD1, BOK, BORCS7, BST2, BTBD19, BTBD3, BTG1, BTG2, BTG3, BTN3A2, BTNL9, C11orf96, C12orf57, C14orf132, C16orf89, C17orf67, C19orf33, C1QBP, C1QTNF12, C1orf54, C20orf204, C2CD4B, C3orf70, C8orf58, CA2, CACHD1, CACNB3, CACNG8, CALCRL, CALHM2, CALHM5, CALM1, CALU, CAPN11, CAPN2, CAPNS1, CARD10, CARD16, CARD6, CARD8, CASKIN2, CASP10, CASP12, CASP4, CASTOR1, CAV1, CAV2, CAVIN1, CAVIN2, CAVIN3, CBL, CBLB, CCDC124, CCDC149, CCDC184, CCDC50, CCDC85A, CCDC85B, CCDC88C, CCL2, CCM2L, CCN1, CCN2, CCNC, CCND1, CCND2, CCND3, CCNI, CCNL1, CCNY, CCNYL1, CCS, CCSER2, CCT7, CD109, CD1D, CD200, CD300LG, CD320, CD34, CD40, CD55, CD59, CD79B, CD81, CD9, CD93, CDA, CDC14A, CDC37, CDC42, CDC42BPA, CDC42EP2, CDC42EP3, CDC42EP5, CDC50A, CDH13, CDH24, CDH5, CDH8, CDK17, CDK2AP1, CDK2AP2, CDKN1A, CDKN1C, CDKN2B, CDR2L, CDYL2, CEMIP2, CEP112, CEP15, CEP68, CEP85L, CETP, CFAP210, CFAP36, CFAP74, CFL1, CFLAR, CGNL1, CHD3, CHMP3, CHMP4A, CHN1, CHRM3, CHST1, CHST12, CHST15, CHST3, CHSY1, CIAO2B, CIRBP, CISD1, CLDN5, CLDND1, CLEC11A, CLEC14A, CLEC1A, CLEC2B, CLEC3B, CLIC4, CLK1, CLMB, CLPTM1, CLSTN1, CMC2, CMIP, CMSS1, CMTM3, CNIH4, CNN3, CNOT6L, CNPY4, CNRIP1, CNTNAP3, CNTNAP3B, COL15A1, COL18A1, COL21A1, COL4A1, COL4A2, COL6A2, COL8A1, COPA, COTL1, COX7A1, CPNE2, CPNE5, CPT1C, CPXM2, CRACDL, CRACR2B, CREB5, CRHBP, CRIM1, CRIP2, CRISPLD1, CRK, CRTAC1, CRYBG3, CSF2RB, CSGALNACT1, CSNK1A1, CSNK1E, CSRNP1, CTBP2, CTHRC1, CTNNAL1, CTNNB1, CTNND1, CTTNBP2NL, CUBN, CX3CL1, CXCL12, CXCR4, CYB5D1, CYB5D2, CYB5R3, CYBA, CYTH3, CYYR1, DAB2, DBN1, DCHS1, DCLK2, DCUN1D3, DDIT4, DDIT4L, DDR2, DDX17, DDX49, DDX5, DDX56, DENND3, DENND4C, DENND5A, DEPP1, DGKD, DGKE, DGKH, DGKI, DGKZ, DHH, DHPS, DHRS7B, DIAPH1, DIPK1B, DIPK2A, DISC1, DKK2, DKK3, DLC1, DLG4, DLL1, DLL4, DMWD, DNAJA1, DNAJA3, DNAJA4, DNAJB1, DNAJB6, DNAJC15, DNAJC18, DNASE1L3, DNM3, DNMT1, DNPEP, DOCK1, DOCK6, DOCK9, DOK5, DPYSL2, DPYSL3, DRC11, DSTN, DTD1, DUSP1, DUSP18, DUSP4, DUSP5, DUSP6, DUSP7, DYNC1I2, DYNC1LI2, DYNC2H1, DYNC2I1, DYNLL1, DYNLT2B, DYSF, EAPP, EBF1, EBF3, ECE1, ECSCR, EDIL3, EDN1, EDNRB, EEF1A1, EFCAB14, EFCC1, EFEMP2, EFNB2, EFNB3, EGFL7, EGFLAM, EGLN3, EGR1, EGR3, EHD2, EHD3, EHD4, EID1, EIF2S1, EIF3I, EIF4EBP2, EIF4G1, EIF4G2, EIF4G3, ELF1, ELK3, ELMO1, ELN, EMC10, EMC4, EMC6, EMCN, EML1, EML3, EMP1, EMP2, ENDOD1, ENG, ENPP2, ENTPD1, EOGT, EPAS1, EPB41L4A, EPHA2, EPHA4, EPHB1, EPHB4, EPHX4, EPN2, EPS8L1, ERC1, ERG, ERGIC1, ERGIC3, ERICH1, ESAM, ESF1, ESM1, ETF1, ETS1, ETS2, EVA1B, EVA1C, EXOC3L1, F11R, F2R, F2RL3, FABP4, FAM107A, FAM110D, FAM124A, FAM124B, FAM133B, FAM167B, FAM171A1, FAM171B, FAM219A, FAM241A, FAM43A, FAM91A1, FAP, FAR1, FAR2, FAT4, FBLIM1, FBLN2, FBLN5, FBN1, FBXL7, FBXO7, FBXW5, FCHSD2, FCN2, FCN3, FERMT2, FEZ1, FEZ2, FFAR2, FGD5, FGD6, FGF12, FGF18, FGF2, FGFR1, FHOD1, FILIP1, FILIP1L, FJX1, FKBP10, FKBP1A, FKBP9, FLI1, FLNB, FLRT2, FLT1, FLT4, FMNL3, FOLH1, FOS, FOSB, FOSL1, FOSL2, FOXC1, FOXO1, FOXP1, FRMD4A, FRMD4B, FRMD8, FRY, FRYL, FSCN1, FSTL1, FURIN, FUS, FUT1, FUT8, FXYD5, FXYD6, FYN, FZD4, FZD6, FZD8, GABBR1, GABRD, GALNT15, GALNT18, GALNT7, GARRE1, GAS2L1, GAS6, GASK1B, GATA2, GBA2, GBP4, GDPD5, GET1, GFOD1, GFOD2, GIMAP1, GIMAP4, GIMAP5, GIMAP6, GIMAP7, GIMAP8, GINM1, GIPC3, GIT1, GJA1, GJA4, GJC1, GLG1, GLS, GLT8D2, GMFG, GNA11, GNA14, GNAI2, GNAQ, GNAS, GNB1, GNG11, GNPTG, GOLPH3, GPI, GPM6A, GPR161, GPR4, GPRC5B, GPX7, GPX8, GRAMD1A, GRAP, GRB10, GRK5, GSN, GSTP1, GUCY1A1, GYPC, H1-10, H2AX, H2AZ1, H3-3A, HABP4, HAPLN3, HBEGF, HDAC7, HDGFL3, HDLBP, HECA, HECW2, HEG1, HERC6, HES1, HES4, HES5, HEY1, HGD, HIC1, HID1, HIF1A, HIF3A, HIP1, HIP1R, HK1, HLA-A, HLA-B, HLA-C, HLA-E, HLX, HMBOX1, HMGB1, HNRNPA2B1, HOMER3, HOPX, HOXA4, HOXA5, HOXB2, HOXB3, HOXB4, HOXB5, HOXB6, HOXB7, HOXD1, HOXD3, HOXD8, HOXD9, HPCAL1, HRH1, HSP90AA1, HSPA12A, HSPA12B, HSPA1B, HSPB1, HSPG2, HTRA1, HTRA3, HYAL2, ICA1, ICAM1, ICAM2, ICAM4, ID1, ID3, IER2, IFI16, IFI27, IFI27L2, IFI44, IFI44L, IFI6, IFITM1, IFITM2, IFITM3, IFT57, IGF1R, IGFBP3, IGFBP4, IGFBP5, IGFBP6, IGFBP7, IK, IKBIP, IKBKB, IL18BP, IL27RA, IL33, IL6, IL6ST, IMMP1L, INHBB, INKA1, INPP1, INPP5D, INPP5K, INSR, IPO11, IQCK, IQCN, IQGAP1, IRAG2, IRAK3, IRF1, IRF9, IRX3, ISG15, ISYNA1, ITGA1, ITGA10, ITGA2, ITGA3, ITGA5, ITGA6, ITGA8, ITGA9, ITGB1, ITGB4, ITM2B, ITPKB, ITPR1, ITPR3, ITPRID2, ITPRIP, IVNS1ABP, JAG1, JAG2, JAK1, JAM2, JAM3, JCAD, JDP2, JMJD1C, JPH1, JUN, JUNB, JUND, JUP, KALRN, KANK3, KARS1, KAT6A, KAZN, KBTBD2, KCNC4, KCNE3, KCNJ2, KCNMB4, KCNN2, KCNN3, KCNQ1, KCTD12, KCTD15, KDM6B, KDR, KIAA1217, KIF17, KIF19, KIF26A, KIF3C, KIF5C, KIT, KITLG, KL, KLC1, KLF2, KLF4, KLF6, KLF7, KLHL3, KMT2E, KSR1, KTN1, LAMA4, LAMA5, LAMB1, LAMB2, LAMC1, LAMP1, LAPTM4B, LARP1, LATS2, LAYN, LBH, LCA5, LDB2, LDHB, LDLRAD3, LEPROT, LGALS9, LHFPL6, LHX6, LIFR, LIMA1, LIMCH1, LIMS1, LIMS2, LIPE, LMAN1, LMBR1L, LMCD1, LMNA, LMO2, LONP2, LOX, LOXL2, LPAR6, LPCAT2, LPP, LRATD1, LRCH1, LRP4, LRPAP1, LRPPRC, LRRC32, LRRC34, LRRC3B, LRRC4, LRRC49, LRRC8A, LRRC8C, LRRFIP1, LRRN2, LSM12, LSMEM1, LTBP4, LTC4S, LTF, LUZP1, LXN, LY6E, LY6H, LY75, LYL1, LYPLA2, LYVE1, MACF1, MAF, MAFF, MAFK, MAGI1, MALL, MAML2, MAN2A1, MANSC1, MAP1B, MAP2K3, MAP3K11, MAP3K3, MAP3K6, MAP4, MAP4K4, MAP7D1, MAPK11, MAPK3, MAPRE1, MARCKSL1, MAST4, MBNL2, MBOAT2, MCAM, MCC, MCF2L, MCL1, MCPH1, MCTP1, MDFI, MDFIC, MECOM, MEDAG, MEF2A, MEF2C, MEIS2, MESD, METRNL, METTL9, MFAP3, MFF, MFNG, MFSD6, MGP, MICALL2, MIDN, MIS18BP1, MKNK2, MLF1, MLKL, MLLT3, MLXIP, MMP14, MMP2, MMRN1, MMRN2, MPPED2, MPRIP, MPZL2, MRPL1, MRPL17, MRPL20, MRPL43, MRPL48, MRPL9, MRTFB, MSMP, MSRB3, MSX1, MTRF1L, MTUS1, MXRA7, MYADM, MYCBP2, MYCN, MYCT1, MYH10, MYH9, MYL12A, MYL12B, MYL6, MYLIP, MYO10, MYO1C, MYO6, MYO7B, MYOF, MYOM1, MYOZ3, N4BP3, NAA38, NAALADL1, NALF1, NANS, NAP1L1, NAP1L5, NAPA, NASP, NAV1, NBL1, NCALD, NCK2, NCKAP1, NCKAP5L, NCOA1, NCOA3, NCOA7, NDN, NDRG1, NDRG4, NDUFA13, NDUFA9, NDUFAF3, NECAP2, NEDD9, NES, NETO2, NFAT5, NFATC1, NFIB, NFKBIA, NHERF2, NIBAN1, NIBAN2, NICOL1, NID1, NID2, NLRC5, NLRP1, NOC2L, NOD1, NOL4L, NOS3, NOSTRIN, NOTCH1, NOTCH4, NOVA1, NOVA2, NOX4, NPDC1, NPNT, NPR1, NPR3, NPTXR, NPY1R, NR2F1, NR4A1, NR4A2, NRARP, NRDC, NRGN, NRN1, NRP1, NRP2, NSUN6, NTN4, NUAK1, NUDCD2, NUDT2, NUDT4, NXN, NYNRIN, OAF, OAS2, OAS3, OAZ2, ODF2L, OIT3, OLFM1, OLFML2A, ORAI2, OS9, OSBPL10, OSBPL5, OSBPL9, OSMR, OXCT1, P2RY1, P3H2, P4HA3, PABPC4L, PAIP2, PALD1, PALM, PALMD, PAM, PAPSS1, PARVB, PASK, PAXX, PBX1, PCDH12, PCDH17, PCDH9, PCF11, PCNX1, PCSK5, PDCD4, PDCL, PDE10A, PDE2A, PDE4B, PDE4D, PDE7B, PDGFB, PDGFD, PDLIM2, PDLIM7, PDZD2, PEA15, PEAK1, PEAR1, PEBP4, PELI1, PER1, PFKP, PFN1, PGAP1, PGF, PGLS, PGM2L1, PGM5, PHACTR2, PHC1, PHLDB1, PHTF1, PIEZO1, PIEZO2, PIGT, PIK3C2A, PIK3C2B, PIK3R3, PIP5K1C, PITPNA, PITPNC1, PKD2, PKIG, PKM, PKN1, PKN3, PLAAT3, PLAC9, PLAT, PLCB1, PLCB4, PLCG1, PLCL1, PLEKHG1, PLEKHG2, PLEKHG5, PLEKHO1, PLEKHO2, PLK2, PLK3, PLLP, PLPP1, PLPP3, PLSCR1, PLVAP, PLXNA2, PLXND1, PMAIP1, PMEPA1, PML, PMP22, PNISR, PNKD, PNP, PODXL, POFUT4, POGLUT3, POLR2A, POLR2H, POMC, PPARA, PPFIBP1, PPM1F, PPP1CA, PPP1CB, PPP1R12A, PPP1R13B, PPP1R14A, PPP1R14B, PPP1R15A, PPP1R16B, PPP1R18, PPP1R2, PPP1R9B, PPP2CA, PPP2CB, PPP2R2A, PPP3CA, PPP3CC, PPP4R2, PRCP, PRDM1, PRDM16, PREX1, PREX2, PRICKLE1, PRICKLE2, PRKCH, PRKCSH, PRKD1, PRKD2, PRKD3, PRMT1, PRMT2, PRMT2IP, PRND, PROCR, PROS1, PRRT1, PRSS23, PRTFDC1, PRTG, PSIP1, PSMA1, PSMB1, PSMB5, PSMB9, PSMC6, PSMD14, PSMG3, PSORS1C1, PTBP1, PTCHD4, PTK7, PTMA, PTP4A3, PTPN12, PTPN14, PTPN4, PTPRA, PTPRB, PTPRE, PTPRG, PTPRM, PTPRN2, PTPRR, PTTG1IP, PXDN, PXN, QKI, QPCT, QRFPR, QSOX1, RAB10, RAB11FIP5, RAB1A, RAB31, RAB34, RAB3D, RABAC1, RABGAP1, RAC1, RALB, RALGAPA1, RALGDS, RAMP2, RAMP3, RANBP17, RAP2A, RAPGEF1, RAPGEF2, RAPGEF3, RAPGEF4, RAPGEF5, RARG, RASA4, RASAL2, RASAL3, RASGRF2, RASGRP3, RASIP1, RASL10A, RASSF9, RAVER2, RB1CC1, RBBP6, RBMS1, RBMS2, RBMS3, RBP1, RBP7, RBPMS, RCBTB2, RCN3, RDX, RECK, RERE, RETREG2, RFLNB, RFTN1, RFTN2, RFX3, RFX8, RGCC, RGL1, RGL2, RGS3, RHOA, RHOB, RHOC, RHOJ, RILPL2, RIMKLB, RIN1, RIN2, RIPOR1, RNASE1, RNF122, RNF144A, RNF145, RNF187, ROBO4, ROCK2, ROM1, RPL11, RPL13, RPL13A, RPL18, RPL26, RPL28, RPL31, RPL32, RPL34, RPL35A, RPL36, RPL41, RPLP2, RPS11, RPS15, RPS15A, RPS19, RPS28, RPS3, RPS6, RPS6KA2, RPS8, RPS9, RRAS, RSAD2, RSPO3, RSRP1, RSU1, RUNX1T1, RXRB, S100A10, S100A11, S100A13, S100A16, S100A6, S1PR1, S1PR4, SAMD14, SAMD9, SAMD9L, SASH1, SAV1, SBF2, SBNO2, SCARB1, SCARF1, SCD5, SCGB3A1, SCHIP1, SCN4A, SCOC, SCRN2, SDR42E2, SEC14L1, SEC62, SELE, SELENOM, SELENON, SELENOW, SELP, SEMA3F, SEMA3G, SEMA4A, SEMA4C, SEMA6A, SEMA6B, SEMA6D, SENP7, SERPINB6, SERPINE2, SERPINH1, SERPINI1, SERTAD1, SERTAD4, SETD7, SEZ6L2, SFXN3, SGCB, SGIP1, SGK1, SH2B3, SH2D3C, SH3BGRL3, SH3BP5, SH3GL1, SH3GLB1, SH3PXD2A, SH3RF3, SHANK3, SHC1, SHE, SHISA2, SHISA5, SHROOM1, SIK1, SIPA1L2, SKI, SKIC8, SKIL, SLC12A2, SLC14A1, SLC16A1, SLC16A14, SLC16A3, SLC1A4, SLC22A17, SLC25A24, SLC25A36, SLC25A37, SLC25A4, SLC26A2, SLC29A1, SLC2A3, SLC2A4RG, SLC35E4, SLC35F2, SLC35G2, SLC38A2, SLC39A1, SLC39A10, SLC39A3, SLC41A1, SLC44A2, SLC45A1, SLC45A4, SLC50A1, SLC66A2, SLC75A1, SLC9A1, SLCO2A1, SLCO3A1, SLFN11, SLFN12, SLFN5, SLK, SMAD6, SMAD7, SMAD9, SMAGP, SMARCA2, SMC4, SMIM29, SMOX, SMTN, SMURF2, SNAI1, SNAPIN, SNCAIP, SNCG, SNED1, SNRK, SNRPD3, SNTB2, SNX3, SOCS2, SOCS3, SON, SORBS2, SORBS3, SOS1, SOX17, SOX18, SOX4, SOX7, SPAAR, SPARC, SPARCL1, SPART, SPATA6, SPCS3, SPINK5, SPNS1, SPNS2, SPOCK2, SPRED1, SPRED2, SPRY1, SPRY4, SPTAN1, SPTBN1, SPTLC2, SRGAP1, SRGN, SRI, SRP14, SRSF11, SSBP4, SSH1, SSNA1, SSTR1, SSU72, ST6GALNAC3, ST6GALNAC4, ST8SIA4, STAB1, STARD13, STARD3NL, STARD9, STC1, STC2, STIM2, STING1, STK10, STMN1, STOM, STON1, STOX2, STRN4, STUB1, STXBP1, SULF1, SULF2, SULT1C4, SUMO3, SUSD6, SVIL, SVIP, SWAP70, SWI5, SYCE1L, SYNE1, SYNE2, SYNJ2, SYNM, SYNPO, SYT11, SYT15, TACC1, TAF12, TAFA5, TAGLN2, TAL1, TAMALIN, TANC1, TANC2, TAOK2, TAX1BP3, TBC1D1, TBC1D4, TBKBP1, TBXA2R, TCF4, TCF7L1, TCIM, TCN2, TDRP, TEAD4, TECPR1, TEK, TEN1, TERF2IP, TES, TESC, TFF3, TFPI2, TGFB1, TGFB1I1, TGFBR2, TGFBR3, TGM2, THBD, THSD1, THSD7A, THY1, TIE1, TIMP2, TIMP3, TINAGL1, TIPE1, TJP1, TLE1, TLE2, TLE4, TLE5, TLR4, TM4SF1, TM4SF18, TMA16, TMA7, TMC6, TMC7, TMCC3, TMEM100, TMEM109, TMEM121, TMEM132A, TMEM147, TMEM160, TMEM165, TMEM178A, TMEM184B, TMEM204, TMEM223, TMEM233, TMEM243, TMEM255B, TMEM273, TMEM44, TMEM50A, TMEM88, TMOD2, TMOD3, TMSB10, TMTC1, TMTC2, TNFAIP1, TNFRSF10A, TNFRSF10B, TNFRSF10C, TNFRSF10D, TNFRSF19, TNFRSF4, TNFSF12, TNK2, TNS1, TNS2, TNXB, TOX2, TP53I11, TP53INP2, TPM3, TPM4, TPT1, TRA2A, TRA2B, TRAM2, TRAPPC2L, TRERF1, TREX1, TRIB2, TRIM2, TRIM22, TRIOBP, TRIP10, TRMT10C, TSC22D1, TSC22D2, TSHZ3, TSNAX, TSPAN13, TSPAN14, TSPAN15, TSPAN18, TSPAN2, TSPAN3, TSPAN5, TSPAN9, TSPYL4, TTC28, TUBA1A, TUBB6, TUSC1, TUSC3, TXN2, TXNDC9, UACA, UBB, UBC, UBE2J1, UBE2K, UBE2Q2, UBE2S, UBR1, UBTD1, ULBP2, UNC5B, UPP1, UQCC3, USHBP1, UTRN, VAMP2, VAMP3, VAMP5, VANGL1, VASH1, VASP, VAT1, VAV3, VAX2, VCL, VEGFC, VGLL4, VIM, VOPP1, VPS35L, VPS37B, VSIG2, VSIR, VWA1, VWF, WARS1, WASF2, WBP2, WDFY3, WDR54, WLS, WSB1, WTIP, WWTR1, XAF1, YBX3, YEATS2, YES1, YIF1B, YPEL2, YWHAB, YWHAE, YWHAH, ZBTB16, ZBTB4, ZBTB46, ZC3HAV1, ZDHHC13, ZEB1, ZFP36, ZFP36L2, ZFYVE28, ZKSCAN1, ZMAT2, ZMIZ1, ZNF160, ZNF366, ZNF423, ZNF462, ZNF518B, ZNF521, ZNF532, ZNF541, ZNF580, ZNF608, ZNF677, ZNF704, ZNF793, ZNF827, ZNF83, ZNFX1, ZSWIM4, ZSWIM6

Column: Data_Sheet_2.xlsx-Table_S5-Unnamed_2
Caption: (Ishigaki et al., 2020). The details of the two GWAS data are provided in **Supplementary Table 1**  Click here for additional data file
Genes (1713): AAK1, ABCA1, ABCC5, ABCD4, ABCG1, ABHD12, ABI1, ABI3, ABR, ABRACL, ABRAXAS2, ACER3, ACOT11, ACP5, ACRBP, ACTB, ACTG1, ACTR2, ACTR3, ADA2, ADAM28, ADAM9, ADAMDEC1, ADAP1, ADAP2, ADCY7, ADGRE2, ADIPOR1, ADORA3, ADPGK, ADPRH, AGPAT4, AHCYL1, AHSA1, AIDA, AIF1, AIM2, AKNA, AKR1B1, ALCAM, ALDH3B1, ALDH9A1, ALKBH7, ALOX5, ALOX5AP, AMD1, AMDHD2, AMFR, AMPD3, ANKRD13D, ANKRD22, ANKRD36, ANKRD36C, ANKRD44, ANKZF1, ANP32A, ANXA1, ANXA5, ANXA7, AOAH, AP1B1, AP1M1, AP2A2, AP2B1, AP2M1, AP2S1, AP3D1, APAF1, APBB1IP, APH1A, APH1B, APOBEC3C, APOBEC3G, APOBR, APPBP2, ARAP1, ARAP2, ARF5, ARHGAP10, ARHGAP15, ARHGAP17, ARHGAP18, ARHGAP22, ARHGAP25, ARHGAP27, ARHGAP30, ARHGAP45, ARHGAP9, ARHGDIB, ARHGEF2, ARID3A, ARL11, ARL4C, ARL6IP1, ARL6IP5, ARMC9, ARPC1B, ARPC2, ARPC3, ARPC4, ARPC5, ARRB1, ARRB2, ASAH1, ASCL2, ASIP, ATF3, ATF6, ATG12, ATG16L2, ATG3, ATG4C, ATG7, ATM, ATP10D, ATP13A3, ATP1B3, ATP2B1, ATP5F1E, ATP5MC2, ATP6V0B, ATP6V0D1, ATP6V0E1, ATP6V1B2, ATP6V1C1, ATP6V1D, ATP6V1F, ATP6V1H, ATP8B4, AXL, B2M, B3GALT4, B3GNT2, B3GNT5, B3GNT7, B3GNT8, BABAM2, BAG3, BASP1, BATF, BATF3, BAZ1A, BBLN, BBS5, BCAT1, BCKDK, BCL2, BCL2A1, BECN1, BHLHE41, BIN2, BLNK, BLVRA, BLVRB, BMP2K, BNC2, BNIP3L, BPTF, BRD7, BRI3, BRMS1, BROX, BST1, BST2, BTG1, BTG2, BUD31, C19orf25, C19orf38, C19orf53, C1QA, C1QB, C1QC, C1orf162, C1orf54, C22orf39, C3AR1, C5AR1, C9orf72, C9orf78, CAB39, CACNA2D3, CACNA2D4, CALHM2, CALHM6, CALM2, CALM3, CAMK1D, CAMLG, CAP1, CAPG, CAPRIN1, CAPZA1, CAPZB, CARD16, CARD6, CARD9, CASP1, CASP4, CAST, CATSPER1, CBL, CCDC107, CCDC112, CCDC170, CCDC47, CCDC59, CCDC88A, CCL13, CCL20, CCL8, CCM2, CCNDBP1, CCNG2, CCNI, CCR1, CCR5, CCRL2, CCSAP, CD14, CD163, CD163L1, CD164, CD180, CD200R1, CD209, CD22, CD274, CD28, CD300A, CD300C, CD300LB, CD300LF, CD302, CD33, CD37, CD38, CD4, CD40, CD44, CD48, CD52, CD53, CD5L, CD63, CD68, CD69, CD72, CD74, CD80, CD81, CD82, CD83, CD84, CD86, CD9, CDC26, CDC27, CDC42, CDC42EP3, CDC42SE1, CDC42SE2, CDC73, CDCP1, CDK4, CDKN1C, CEBPZOS, CELF2, CEP15, CEP170, CEP20, CEP85L, CEPT1, CFD, CFL1, CFLAR, CGAS, CGGBP1, CHCHD6, CHMP1B, CHMP4A, CHMP5, CHST11, CHURC1, CIITA, CISD2, CITED2, CKLF, CKS2, CLEC10A, CLEC12A, CLEC2B, CLEC4A, CLEC4E, CLEC5A, CLEC7A, CLIC1, CLK1, CLN5, CLN8, CLTC, CMKLR1, CMPK2, CMTM3, CMTM6, CMTM7, CNP, CNPY3, CNRIP1, CNTRL, COA8, COMMD1, CORO1A, CORO1B, CORO1C, CORO7, COTL1, COX16, COX19, COXFA4L3, CPM, CPVL, CR1, CREB5, CREBL2, CREG1, CREM, CRHBP, CRTAM, CRTAP, CRYBB1, CSF1R, CSF2RB, CSF3R, CSGALNACT2, CSK, CST3, CSTA, CSTB, CTR9, CTSB, CTSC, CTSD, CTSH, CTSL, CTSO, CTSS, CTSZ, CUL1, CWC15, CX3CR1, CXCL10, CXCL11, CXCL12, CXCL16, CXCL2, CXCL3, CXCL8, CXCL9, CXCR4, CYB5R4, CYBA, CYBRD1, CYLD, CYP2S1, CYP4V2, CYRIA, CYRIB, CYTH4, CYTIP, CYTL1, DAB2, DAPK1, DAPP1, DAZAP2, DBI, DCK, DCLRE1B, DCP2, DCSTAMP, DDHD1, DDIT3, DDX5, DDX60L, DEF6, DEGS1, DEK, DENND1C, DENND2D, DENND4C, DENND6B, DERA, DERL2, DHRS12, DHRS4, DHRS7, DHRS9, DHX15, DISC1, DMXL2, DNAAF9, DNAJA2, DNAJA4, DNAJB1, DNAJB6, DNAJC5B, DNAJC7, DNASE2, DNASE2B, DNMT1, DOCK10, DOCK2, DOCK4, DOCK8, DOK1, DOK2, DOK3, DPEP2, DPP7, DPYSL2, DRAM1, DRAM2, DSE, DUSP1, DUSP2, DYNLRB1, EAF2, EBI3, ECHDC1, EDEM1, EEF1A1, EEIG2, EFHD2, EFTUD2, EHBP1L1, EIF2S2, EIF3A, EIF3F, EIF3G, EIF4A1, EIF4A3, ELAVL1, ELAVL4, ELF1, ELF2, ELOF1, ELP5, EMB, EMILIN2, EMP3, ENTPD1, EPB41L2, EPB41L3, EPHB2, EPSTI1, EREG, ETHE1, ETV3, ETV5, ETV6, EVI2A, EVI2B, EVL, EWSR1, EXOSC3, EXOSC8, F13A1, FAAP20, FABP3, FABP5, FAM110A, FAM204A, FAM78A, FAR1, FAU, FBXL15, FBXO6, FCER1G, FCGR1A, FCGR2A, FCGR2B, FCGR3A, FCGRT, FCHO2, FCHSD2, FCMR, FCN1, FECH, FERMT3, FERRY3, FEZ2, FGD2, FGD3, FGD4, FGL2, FGR, FHIT, FIP1L1, FKBP15, FKBP5, FLI1, FLVCR2, FMC1-LUC7L2, FMN1, FMNL1, FMNL2, FMNL3, FNBP1, FNIP2, FOLR2, FOS, FOSB, FOSL2, FPR1, FPR3, FRMD4A, FRMD4B, FSCN1, FTH1, FTL, FUCA1, FUCA2, FUT4, FXR1, FXYD5, FYB1, FZD1, FZD2, G0S2, G3BP1, GAB2, GABARAP, GADD45B, GAL3ST4, GALC, GALNT6, GALNT7, GAPT, GART, GAS2L3, GAS7, GASK1B, GBGT1, GBP1, GBP4, GBP5, GCA, GCNT1, GDE1, GEM, GEMIN6, GFER, GFRA2, GGA1, GGA2, GIMAP1, GIMAP2, GIMAP4, GIMAP5, GIMAP6, GIMAP7, GIMAP8, GIT2, GLIPR1, GLIPR2, GLMP, GLS, GLUL, GM2A, GMFG, GMIP, GNA13, GNA15, GNAI2, GNAS, GNB4, GNG2, GNGT2, GNL3, GNPDA1, GNPTAB, GNS, GOLGA4, GOLM2, GPCPD1, GPNMB, GPR132, GPR137B, GPR141, GPR155, GPR183, GPR35, GPR65, GPR84, GPRIN3, GPSM3, GPX1, GRB2, GRK2, GRK3, GRN, GRSF1, GSAP, GSDMA, GSDME, GSPT1, GSTM4, GSTP1, GTF2F2, GTF3A, GTF3C6, GTSF1, GYPC, GZF1, HACD4, HAGHL, HAT1, HAVCR2, HBEGF, HBP1, HCK, HCLS1, HCST, HDAC3, HDAC9, HECA, HENMT1, HERC5, HERPUD1, HES1, HEXA, HGF, HIF1A, HK1, HK2, HK3, HLA-A, HLA-B, HLA-DMA, HLA-DMB, HLA-DOA, HLA-DPA1, HLA-DPB1, HLA-DQA1, HLA-DQA2, HLA-DQB1, HLA-DRA, HLA-DRB1, HLA-DRB5, HLA-E, HM13, HMGN2, HMGN3, HMOX1, HNMT, HNRNPD, HNRNPF, HOMER3, HOOK3, HP1BP3, HPGDS, HPS1, HPSE, HRH1, HRH2, HS3ST1, HS3ST2, HSBP1, HSD17B14, HSD3B7, HSP90AA1, HSPA1A, HSPA1B, HSPA1L, HSPA2, HSPA6, HSPA8, HSPB1, HSPBAP1, HSPH1, HTR2B, HTR7, HVCN1, IAH1, ICAM1, ICOSLG, ID2, IDE, IER3, IER5, IFI16, IFI27L2, IFI30, IFI35, IFI44, IFI44L, IFI6, IFITM10, IFNGR1, IFNGR2, IGF1, IGFLR1, IGSF21, IGSF6, IKZF1, IL10, IL10RA, IL10RB, IL12RB1, IL15, IL16, IL18, IL18BP, IL1B, IL1R2, IL2RA, IL4I1, IMMT, IMPDH1, INAFM2, INO80E, INPP5D, IPCEF1, IQGAP1, IRAG2, IRAK3, IRF2, IRF5, IRF8, IRS2, ISCA2, ITCH, ITGA4, ITGAD, ITGAL, ITGAM, ITGAX, ITGB2, ITM2B, ITPA, ITPR2, ITPRIPL2, ITSN1, ITSN2, IVNS1ABP, IWS1, JAK2, JAML, JKAMP, JMY, JOSD2, JUN, JUNB, KBTBD3, KBTBD8, KCNAB2, KCNE1, KCNE3, KCNJ5, KCNK6, KCNMA1, KCNMB4, KCNN4, KCNQ1, KCTD12, KDM2B, KDM6B, KIAA0930, KLF2, KLF4, KLF6, KLF7, KLHL24, KLHL6, KMO, KNOP1, KPNA2, KRAS, KXD1, KYNU, LACC1, LAG3, LAIR1, LAMP1, LAMTOR4, LAP3, LAPTM5, LAT2, LCP1, LCP2, LDHB, LFNG, LGALS1, LGALS2, LGALS3, LGALS3BP, LGALS9, LGMN, LHFPL2, LIAS, LILRA2, LILRA4, LILRA5, LILRA6, LILRB1, LILRB2, LILRB3, LILRB4, LILRB5, LIMD2, LIMK1, LIMS1, LIPA, LITAF, LLPH, LOXL3, LPAR5, LPAR6, LPCAT1, LPCAT2, LPL, LPXN, LRP1, LRPAP1, LRRC25, LRRC8C, LRRFIP1, LRRK1, LRRK2, LSP1, LST1, LTBR, LTC4S, LY6E, LY75, LY86, LY9, LY96, LYL1, LYN, LYSMD3, LYZ, LZIC, M6PR, MACC1, MACROH2A1, MAF, MAFB, MAMDC2, MAML2, MAN2B1, MANBA, MAP1LC3B, MAP3K1, MAP3K5, MAP3K8, MAPK1IP1L, MAPKAP1, MAPKAPK2, MAPRE1, MARCO, MATK, MAX, MBNL1, MBP, MCCC1, MCOLN1, MCOLN2, MCTP1, MCUB, MDFIC, ME2, MED6, MED7, MEF2A, MEF2C, MERTK, MESD, METAP1, METRNL, METTL9, MFHAS1, MFNG, MFSD1, MFSD12, MFSD2A, MGAT1, MGAT4A, MGLL, MICAL1, MICU2, MILR1, MIS18BP1, MITF, MKNK1, MMADHC, MMD, MMP19, MMP9, MNDA, MNMIP1, MOB1A, MOB3A, MPEG1, MPG, MRAS, MRC2, MRGBP, MRM3, MRO, MRPL54, MS4A14, MS4A4A, MS4A6A, MS4A7, MSANTD4, MSL1, MSR1, MT1H, MTHFD2, MTHFR, MTIF2, MTLN, MTPN, MX1, MX2, MXD1, MYCBP2, MYO1F, MYO5A, MYO9B, NAAA, NABP1, NAGK, NAGLU, NAIP, NAMPT, NAP1L1, NAPA, NARF, NARS1, NBPF1, NCEH1, NCF1, NCF2, NCF4, NCKAP1L, NCSTN, NDUFA3, NECAP2, NENF, NFAM1, NFATC2, NFATC3, NFE2L2, NFE2L3, NFKB1, NFKBIA, NFKBID, NFU1, NIBAN1, NICOL1, NIN, NINJ1, NIPSNAP2, NIPSNAP3A, NKAPL, NKIRAS2, NLRP3, NMRK1, NMT1, NOA1, NOP10, NOP56, NOPCHAP1, NPC2, NPEPPS, NPL, NPM3, NR1H2, NR4A1, NR4A2, NR4A3, NRAS, NRBP1, NRIP3, NRP1, NRP2, NRROS, NSA2, NSL1, NSUN5, NT5C, NT5C3A, NT5DC1, NTAN1, NUCB1, NUDT1, NUDT21, NUDT3, NUP214, NUP37, NUP62, NUTF2, OAS1, OAS2, OAZ1, ODAD3, OGA, OGFRL1, OLFML3, OLR1, ORAI3, ORC4, OSBPL11, OSBPL1A, OSBPL3, OSCAR, OSER1, OSM, OSTF1, OTOA, OTUB1, OTUD1, OTULINL, P2RX4, P2RX7, P2RY11, P2RY13, P2RY6, P4HA1, PA2G4, PABPC1, PABPC4, PABPN1, PAG1, PAK1, PAOX, PAPOLA, PAPSS1, PAQR8, PARP8, PARVB, PARVG, PAXX, PBX3, PCBD2, PCBP1, PCED1B, PDCD1LG2, PDE3B, PDE4A, PDE4B, PDE6G, PDK4, PDXDC1, PET100, PET117, PFDN5, PFKFB3, PFN1, PHACTR1, PHTF2, PI4K2A, PI4K2B, PIGH, PIGP, PIK3AP1, PIK3CD, PIK3CG, PIK3IP1, PIK3R5, PILRA, PIM3, PIP4K2A, PIP4P2, PJA2, PKD2L1, PKIB, PKM, PLA2G15, PLA2G4A, PLA2G7, PLAGL1, PLAU, PLAUR, PLB1, PLBD1, PLCB2, PLD3, PLD4, PLEK, PLEKHA2, PLEKHB2, PLEKHF2, PLEKHM2, PLEKHO1, PLEKHO2, PLGRKT, PLIN2, PLK3, PLSCR1, PLTP, PLXDC2, PLXNA1, PLXNC1, PMAIP1, PMP22, PNRC1, POLD4, POU2F2, PPCS, PPID, PPM1B, PPM1G, PPM1M, PPM1N, PPP1CC, PPP1R15A, PPP1R15B, PPP1R18, PPP1R7, PPP2CA, PPP4C, PPP6C, PPT1, PRAM1, PRCP, PRDM1, PREX1, PRKACB, PRKCA, PRKCB, PRKCD, PRMT2, PRMT9, PRNP, PRP4K, PRPF38B, PRR11, PRR5L, PSAP, PSENEN, PSMB6, PSMC1, PSMC4, PSMD1, PSTPIP1, PTAFR, PTBP3, PTCRA, PTGER4, PTGS1, PTGS2, PTK2B, PTMA, PTPN18, PTPN22, PTPN6, PTPN7, PTPRC, PTPRE, PTPRO, PTRHD1, PWP1, PXDC1, PYCARD, PYM1, QKI, RAB14, RAB18, RAB1B, RAB20, RAB29, RAB31, RAB32, RAB34, RAB38, RAB3IL1, RAB42, RAB6A, RAB7A, RAB8B, RABGAP1L, RAC1, RAC2, RAD23A, RAD50, RAD51AP1, RAD51C, RALA, RALGDS, RAN, RAP1A, RAP2A, RAP2B, RARRES1, RASA3, RASA4, RASGEF1B, RASGRP3, RASGRP4, RASSF2, RASSF3, RASSF4, RB1, RBM27, RBM39, RBM47, RBM7, RBMS1, RBPJ, RCBTB2, RCSD1, RECQL, REEP4, REL, RELT, RETN, REXO4, RFXANK, RGL1, RGS1, RGS10, RGS18, RGS19, RGS2, RHBDF2, RHEB, RHOA, RHOB, RHOG, RHOQ, RILPL2, RIN2, RIN3, RIOK3, RIPK3, RNASE1, RNASE6, RNASEH2B, RNASET2, RNF13, RNF130, RNF135, RNF14, RNF149, RNF166, RNF19B, RNFT1, RNPEP, RNPS1, RP9, RPF1, RPL11, RPL12, RPL13, RPL13A, RPL21, RPL22, RPL26, RPL27A, RPL28, RPL31, RPL35, RPL36, RPL41, RPL9, RPLP2, RPN1, RPN2, RPP25, RPRD1B, RPS11, RPS12, RPS13, RPS15, RPS15A, RPS19, RPS2, RPS21, RPS24, RPS25, RPS28, RPS29, RPS3, RPS6KA1, RPS8, RPS9, RRAGC, RRAGD, RRM2B, RRP7A, RSAD2, RSL1D1, RTF2, RTN1, RTN4, RUBCNL, RUMY1, RUNX1, RUNX2, RUNX3, S100A11, S100A4, S100A6, S100A9, S100B, SAE1, SAMD9, SAMD9L, SAMHD1, SAMSN1, SASH1, SCIMP, SCLT1, SCN1B, SCO1, SCPEP1, SCRN1, SDAD1, SDC3, SDCBP, SDR42E2, SECTM1, SELENOP, SELL, SELPLG, SEMA4A, SEMA4D, SERPINB1, SERPINB9, SESN1, SESN3, SETDB2, SF3A1, SFMBT2, SFT2D1, SFXN3, SGK1, SGPP1, SGTB, SH2B3, SH3BGRL3, SH3BP1, SIDT1, SIGLEC1, SIGLEC10, SIGLEC11, SIGLEC12, SIGLEC14, SIGLEC7, SIGLEC9, SIRPA, SKAP2, SLA, SLAMF7, SLAMF8, SLC11A1, SLC15A3, SLC16A10, SLC16A3, SLC18B1, SLC1A3, SLC1A5, SLC20A1, SLC25A11, SLC25A24, SLC25A36, SLC25A46, SLC27A1, SLC29A3, SLC2A5, SLC31A2, SLC36A1, SLC37A2, SLC38A6, SLC39A10, SLC39A11, SLC39A4, SLC40A1, SLC43A2, SLC46A3, SLC47A1, SLC49A4, SLC4A7, SLC66A3, SLC6A6, SLC7A7, SLC7A8, SLC8A1, SLC8B1, SLC9A9, SLCO2B1, SLFN11, SLFN12, SLTM, SLU7, SLURP1, SMAD4, SMC3, SMIM15, SMIM20, SMIM29, SMIM30, SMPDL3A, SMYD4, SNAP23, SNAP29, SNCA, SNN, SNRNP25, SNRNP27, SNRNP70, SNW1, SNX10, SNX17, SNX18, SNX2, SNX20, SNX24, SNX29, SNX4, SNX5, SNX6, SOAT1, SOD2, SORL1, SP110, SP140, SPAG7, SPART, SPATA7, SPCS3, SPG21, SPI1, SPIC, SPINT1, SPINT2, SPIRE1, SPN, SPNS1, SPP1, SPRED1, SRC, SRD5A3, SRFBP1, SRGAP3, SRGN, SRP54, SS18L2, SSH2, ST3GAL5, ST3GAL6, ST8SIA4, STAB1, STAC3, STARD3NL, STAT1, STAT5A, STING1, STK10, STK17B, STK38L, STK4, STMN1, STX10, STX11, STX18, STX4, STX7, STXBP2, SUCNR1, SUPT4H1, SUSD1, SUSD6, SWAP70, SYK, SYNCRIP, SYNGR1, SZRD1, TACC1, TACC3, TAF10, TAGAP, TANC2, TAOK3, TAPBP, TAPBPL, TARDBP, TAX1BP1, TBC1D9, TBXAS1, TCERG1, TCHH, TCN2, TCP1, TDG, TEC, TENT2, TENT5A, TERF2IP, TESK1, TFEB, TFEC, TFPT, TGFA, TGFB1, TGFBI, TGFBR1, THEMIS2, THOC7, THYN1, TIAL1, TIAM1, TIGAR, TIMP2, TIPE2, TLE3, TLE4, TLN1, TLR1, TLR2, TLR4, TLR5, TLR6, TM2D3, TM6SF1, TM9SF2, TM9SF4, TMC6, TMC8, TMED3, TMED4, TMED5, TMEM106A, TMEM107, TMEM126B, TMEM134, TMEM144, TMEM160, TMEM18, TMEM192, TMEM209, TMEM220, TMEM222, TMEM243, TMEM26, TMEM268, TMEM273, TMEM51, TMEM71, TMEM80, TMEM86A, TMSB10, TNF, TNFAIP2, TNFAIP3, TNFAIP8, TNFRSF11A, TNFRSF14, TNFRSF1A, TNFRSF1B, TNFSF12, TNFSF13B, TNFSF15, TNNI2, TNPO1, TNRC6B, TOM1, TPD52L2, TPK1, TPM3, TPM4, TPP1, TPRKB, TPT1, TRA2B, TRABD, TRAF3IP3, TRAPPC2L, TRAPPC3, TREM1, TREM2, TREX1, TRIM14, TRIM22, TRIM69, TRIP11, TRMT1, TRMT2A, TRPM2, TRPS1, TRPV2, TRPV4, TSPAN4, TSPO, TTYH2, TTYH3, TUBA1A, TUBA1B, TUBB4B, TUT7, TVP23A, TWF2, TXN2, TXNDC12, TYMP, TYROBP, TYW3, UAP1L1, UBA52, UBASH3B, UBC, UBE2D1, UBE2D2, UBE2L3, UBE2L6, UBE2S, UBE2V1, UBE4B, UBL7, UCP2, UFM1, UMAD1, UNC13D, UNC93B1, UNK, UPP1, UQCC5, USF2, USP14, USP36, USP8, USPL1, UTP6, VAMP8, VAT1, VAV1, VCAM1, VCPIP1, VEGFB, VEZT, VIM, VMO1, VOPP1, VPS35, VPS35L, VRK2, VSIR, WASF2, WASHC3, WASHC4, WBP11, WBP2, WDFY4, WDR26, WDR33, WDR74, WDR77, WDR91, WIPF1, WLS, WSB1, WTAP, WWP1, XAF1, XRCC5, XRN2, XYLT1, YARS2, YBEY, YBX1, YBX3, YEATS4, YIF1B, YIPF4, YTHDF3, YWHAB, YWHAH, YY1, YY1AP1, ZBTB1, ZC3H12C, ZC3H12D, ZDHHC12, ZDHHC2, ZDHHC4, ZDHHC7, ZEB2, ZFAND2A, ZFHX3, ZFP36, ZFP36L1, ZFP36L2, ZFYVE16, ZGLP1, ZMAT5, ZMIZ1, ZMYND15, ZNF106, ZNF267, ZNF277, ZNF331, ZNF33A, ZNF385A, ZNF430, ZNF438, ZNF511, ZNF622, ZNF710, ZSWIM6, ZYX
